Source: Rummagene, which extracts columns of genes from supplementary tables. Genes are given as human symbols even where the study used another organism, and not in the table's order.

Genes (66): NPPB MOV10L1 CASQ1 SPON2 ANO10 CRIP2 DUSP26 ABHD1 SCX ENO2 LRTM1 FHL2 PPP1R1A SYPL2 SYNPO2L RCAN1 PPIL1 SPSB4 RYR2 KCNV2 MYL1 FBP2 MSRB1 SLC22A1 CORIN HOPX SCGB1C1 GDF15 MYBPHL KCND2 MYL7 NMRK2 PDLIM1 P3H2 EGR1 MYOM2 RBFOX1 CEP70 HAMP NQO1 TNNT1 PLN COL8A1 TMEM82 RAB15 ABRA DKK3 SLN CKB TIMP1 TTLL1 ACTA1 BDH1 FHL1 ID1 KLHL40 CES3 LAMB3 CCN2 IFT81 TPM2 XIRP2 TNFRSF12A SNAI3 WHRN FOS
Column: pone.0056590.s007.xls-Affected_genes-Table_S3_Significantly_affected_genes_in_MHC-CELF_hearts; pone.0056590.s008.xls-Comparison_to_SR_protein_KOs-Table_S4_Comparison_of_genes_affected_in_MHC-CELF_hearts_with_microarray_data_sets_from_cardiac-specific_SRSF1_and_SRSF2_knockout_models
Caption: and 38 genes, respectively at least two-fold in MHC-CELFΔ hearts compared with wild type (**Table S3**)  Significantly affected genes in MHC-CELFΔ hearts. (XLS)  Click here for additional data file

Paper: PMC3577904
